Paper: PMC12048542
Gene lists read by software from the paper's tables and supplementary files (Rummagene). Names were converted to human gene symbols, whatever the organism studied; row order is not kept.

Column: 41419_2025_7689_MOESM3_ESM.xlsx-S2_Malignant_markers-Unnamed_0
Genes (1618): ALDOA, RPAIN, PRKDC, RABAC1, ARLN, MACF1, RPL12, INSR, HNRNPUL1, SERP1, NDNF, CUTA, NDUFB6, MET, SELENOH, SMDT1, SERBP1, DDIT4, CHCHD2, DUT, SAA2, NRP1, CD46, PLD1, PTS, ITGA6, NUDT1, JUNB, USP54, CALR, RPL38, KIAA1217, TNNT1, AOPEP, NDUFA5, PSMA2, RAC1, PCBP2, FGF13, FAM174C, TRA2A, FGD6, BRK1, MBNL1, SMIM22, NDUFS6, SMS, MMP7, RAD23A, SPINT1, IAH1, RHOB, LYZ, MZT2B, CLIC4, DDX18, EBNA1BP2, RPS27, NDUFB3, MID1, SERF2, TUBB4B, SH3PXD2B, NQO1, RPL19, HNRNPK, NME4, HSPH1, MIX23, DYNLT1, TRIM29, MKRN1, CD55, ARL4D, LMNA, AKR1C3, N4BP2L2, MRPL51, ZCRB1, TSPAN13, LYN, ATP5MC3, RAB7A, TP63, MDFI, PSMA4, ZSWIM6, UBE2A, PARD3, MRPL11, ARPC1A, CD63, CTNND1, FSCN1, TIMM13, SIPA1L3, CMSS1, S100A9, PA2G4, FABP5, CBX3, TMEM256, SFPQ, GPHN, SLC16A1, NENF, CEACAM6, CATSPERB, PBX1, DAZAP2, DYNLL1, FLNA, ISG15, ARPC3, BSG, PRELID1, TMA7, SLC7A5, DBI, RPS20, MACC1, TRAPPC1, MYH9, TMSB4X, UBB, FLOT1, BPIFB2, CAV1, EFNB1, PRRC2C, OCIAD2, ACTN1, RALGAPA2, SNRPG, TPT1, MYL6, NDUFB4, MYO1E, CHMP5, TMEM54, MT-CYB, NRIP1, ITGA2, RPS23, NDUFA11, CHMP4B, GABRP, HDLBP, TRIP6, B4GALNT3, GLUD1, SIK3, LGALS3, THBS1, UBA2, NFAT5, SEPTIN9, MRPL34, COX7B, IER3, RALY, ATG3, BAZ2B, ANXA2, FOXN3, LGALS3BP, YBX1, NACA, C1QBP, TMED3, COG5, WNK2, ARRDC3, RBM39, RBM3, STMP1, SMIM29, CLCA2, PPP1CB, SAT2, YAP1, COPS9, AKAP9, UQCRB, ATP5MG, ARHGDIA, SOD2, CIRBP, NUDCD2, NPC2, SCD, FRMD6, TBC1D5, TK1, TMEM14C, MIDN, BCAP31, SLC26A2, MAML2, MTPN, MRPS33, NDUFS8, RABGAP1L, RTL8C, UXT, RPS11, CCDC124, TF, MRPL4, NME2, UBE2H, F3, CDC42, PTGES3, DDT, LDLRAD4, CSDE1, CLU, LAMC2, NUDT11, KRT15, CEBPB, HNRNPD, NUCLEOLIN, TYMP, SLC25A36, EIF1AX, NCBP2AS2, RASEF, NAP1L1, RPL13A, SSR2, UQCRH, CHCHD6, AKR1B1, TOMM5, TC2N, CXCL14, KPNB1, RHOV, GPC3, PGK1, EIF4G2, MSI2, TP53AIP1, TBCB, PLLP, ZFAT, SESTD1, TRMT112, NFIC, KIAA1671, ETS2, SNRPD1, PPIA, CKAP4, DNAJC2, C12orf57, SMURF1, TPI1, RPN2, SMYD3, HMGN2, SWI5, PUM1, DSC3, CISD3, PFDN4, PTMS, TAPBP, SRPK2, PSMD14, NEBL, H2AJ, CD9, GSK3B, EIF3F, PDE4D, KCNMA1, TAP1, SETD5, RPL32, MTUS1, SEMA4B, JAG1, ATP5MK, C6orf132, TNFRSF21, ITGAV, NDUFB10, RARRES1, FOS, ELP5, HNRNPAB, FHIT, LGALS7B, RPL10A, LAMB3, LAMA3, PLEK2, TBL1XR1, SPIDR, SDK1, SERPINA3, POLR2H, ENY2, ADI1, RWDD1, EIF4EBP1, MT-ND5, NOL7, JTB, SRSF11, RPL28, EFNA5, DPYD, HOMER3, JUN, BAIAP2L1, TIMP3, PHLPP1, STK3, ARHGEF3, ATP2B4, GRHL2, AQP5, ANP32A, SBDS, COX5B, EIF3L, SPATS2L, LIMCH1, MIEN1, UBL5, CD14, CTBP2, DCTN3, MRPS26, SOD1, TMBIM6, EEF1B2, FBXO17, LAGE3, DNAJC19, TAGLN2, TECR, ST13, RPL3, VAMP8, COX7A2, MMP24OS, COL17A1, NDUFA6, GGCT, XPR1, HNRNPDL, NDUFA2, EIF2A, FAF1, JMJD1C, SLC39A4, NDUFB2, TMEM14B, XRN2, MED30, KRTCAP3, TMEM147, PLAU, ASH1L, RPS2, CDK6, HSPE1, RPL14, BUD23, OSTF1, TACSTD2, AGAP1, RPS10, COX4I1, TOMM22, CSTB, SYNGR2, ATP1B1, CARHSP1, HNRNPA1, SNRPD3, NAA38, SSR3, BPIFB1, C19orf33, HSP90B1, UQCC2, FDCSP, CCT2, RPL36AL, CALM1, DCXR, B2M, LRRFIP1, CTNNAL1, H3-3B, KMT2C, UQCRQ, TIMM50, HIPK2, CD47, LSR, CFAP251, TACC2, PSMD11, MRPL52, TNRC6B, NCBP2, S100A11, MT-CO2, MRPL40, LSM4, PDLIM1, TMEM123, MAPK13, HDGF, BOLA3, WDR83OS, UBC, IFT25, TRMT10C, RPS3A, CYC1, BRI3, POP7, MT2A, NFE2L1, EVA1C, CACYBP, CHMP2A, WWOX, PRKAG2, EMC6, CRISP3, BST2, CXCL17, PIGX, SPINT2, SOX9, IGFBP3, MRPL20, AGPAT2, RPS26, TOMM6, NDUFAF3, SQSTM1, NBEAL1, RPS25, ZG16B, AKR1C2, DUSP1, CTNNA1, PLAAT4, CMIP, TSPAN3, MAP7D1, FBL, RBBP8, ZBTB20, DSG3, ITGB1, CD74, CHD9, PLPP2, CPD, GNGT1, GCNT2, PCNP, SEC61G, FXYD3, ETHE1, TJP1, UBXN4, SLC6A8, KDELR2, CSNK1A1, BANF1, NHSL1, RPL23, SND1, CCND1, CTNNB1, NHP2, STK17A, LGALS1, CLDN7, RPL26, FLRT2, STON2, SF3B6, JPT1, KRT8, MTCH1, PHF5A, OSBPL10, NDUFA8, SERPINB5, DYNLRB1, MRPL3, RNF130, SYNE2, MT-ND2, NDUFB9, NCKAP5, COL7A1, CFB, PLEKHA5, RNF213, MEA1, RPL7A, KRT16, C3, GSTP1, FNDC3B, EEF1A1, PFN2, SLC2A1, MYDGF, ILF2, CITED4, PYCARD, BACE2, TRPS1, DEFB1, NEDD4L, RPS27A, RAB2A, GABARAP, ATP2A2, PRNP, ZFAND3, BCAS4, U2AF1, NDUFAB1, RPL36, KAZN, EIF1, HSPB1, SERINC2, CD59, PDCD5, COX6C, FXR1, TNS4, TPD52L1, NIT2, SLC25A31, EIF3A, RBIS, STAG1, PSMB7, TCEAL4, TNFRSF12A, RPL17, PPP1R14B, HIF1A, MKI67, JUP, MAML3, FRMD4B, HRAS, YBX3, TALDO1, PAWR, RPLP2, KRT10, DAAM1, SLIT3, MYO1B, COL4A5, TSHZ2, PEBP1, EXOC4, SNRPC, AHNAK2, SAP18, RND3, TMEM11, TMEM14A, SRP72, UBA52, SYNCRIP, MPLKIP, LCN2, NUCKS1, PHB2, CCL28, ATXN1, MORF4L2, AHNAK, COX6A1, STMN1, RPL10, VDAC1, AUP1, KLF5, BNIP3, MGST3, GNG5, MRPL57, ALKBH7, SPCS1, RPL35A, PDIA3, CP, GNAQ, BIK, COX7C, PTHLH, NDUFC1, MICOS13, HOMER2, ELF3, CCT7, LAD1, PLS3, MARK3, MCC, ITGB8, DDX21, PHF14, PTP4A1, DLG1, OAZ1, TXNDC17, SEC61B, SEC61A1, ARPC5, EMP1, HLA-DRB1, UBE2D3, RPL22L1, PPIB, COA3, PTPRF, LRBA, SLC25A6, ZNF706, UBE3C, ACTN4, SYNJ2, SRI, FAM3C, CDH3, MYO10, KLK11, GPCPD1, TFG, FAM162A, ZNHIT1, ATP6V0B, HLA-B, KRT6B, HSPA8, HSPA1A, POLD2, ITM2B, TTC3, TRIO, PSMB6, TFDP2, RPA3, SLPI, AZGP1, SEC11C, RPL18A, WDFY2, PCBD1, OCIAD1, MARCKSL1, SMIM26, CAB39, LDHB, DNAJB12, TATDN1, MIB2, MED10, MAP7, ESYT2, NUPR1, C12orf75, PER2, TGFBI, FHIP1A, STAT3, CHPT1, KRT7, TFCP2L1, NT5C2, MT-ND4, PSMB5, NSMCE2, SLIRP, PLTP, SORBS2, ATP5PB, HNRNPA3, RTL8A, OSTC, SCGB3A1, NCKAP1, EIF4G1, ARF5, AFDN, SLC38A2, CALB1, COMT, WFDC2, PLP2, COX6B1, RPL30, NTRK2, KLF4, PMEPA1, PCBP1, ALG3, UBA6, VDAC2, ADIRF, MZT2A, PRDX2, PPP1R10, MAL2, RBCK1, SEC11A, REEP3, ERBB4, CD24, MDH2, GRN, SHROOM3, ITPR2, GPC1, YDJC, SCAND1, MOB1A, HSBP1, BZW1, NOP56, CDH1, GOLIM4, RNF167, RAB25, GNB1, SYPL1, IQGAP1, SDCCAG8, YWHAZ, PAK2, ERGIC3, METTL5, SRSF2, RAB11FIP1, RPL34, MUC5B, PDIA6, FAM3D, EIF4A2, NFKBIA, USP34, SSR4, POLR2J, CHST9, NELFCD, CD44, POLE4, NEDD9, CA12, PKP4, CAMTA1, INHBA, LUC7L2, ODC1, ARIH1, CLIC1, FUS, HIGD2A, DSP, PTK2, GNAS, S100A6, TSC22D1, LDHA, PPP1R9A, SERPINE1, ARPC2, ADARB2, STK24, IFITM3, ANAPC13, ATP5PF, RORA, ARHGAP26, FYTTD1, TMTC2, HLA-E, CST3, MDK, AKR1C1, CEBPD, SELENOS, ISCA1, ANXA4, RPS24, BLVRB, SLC16A3, GJB3, ATP1A1, SMAD3, KLF6, SLC3A2, MRPL13, PSMD7, DNAJB1, PITPNC1, FST, EMP2, RAN, BLCAP, UBE2E3, MTHFD2L, RPL11, U2SURP, RPS15, ATP5F1C, MT-ND3, LAMTOR2, CLMB, TMED2, ZDHHC3, C15orf61, CD99, LSM7, MT-ND6, CHCHD10, SNU13, HSP90AA1, CLTA, NECTIN1, YWHAQ, CAV2, MTDH, XRCC6, APP, H4C3, PITX1, NAMPT, BCAM, RTRAF, EEF1D, SLC25A39, TUBA1B, SOX4, ADK, SRP14, RPS19, FKBP1A, NDUFA13, UBE2B, ATP5F1E, CBR1, DEK, EIF3I, SVIL, ARID5B, UBE3A, ST6GAL1, ATP6V1G1, SAT1, ABRACL, RPL31, PRDX6, AFF4, PSMD2, RPL39, FBXO27, NAXE, GPRC5A, ACTG1, ADIPOR1, NME1, ERCC1, S100A2, PPP1CA, NDUFA12, LTAP1, TNC, EIF3G, NGRN, IMPA2, SELENOT, POMP, FOSL1, IER2, CCT6A, BUD31, FMNL2, MRPS21, FLNB, VMA21, ADSS2, UPP1, LYRM4, SH3RF1, UQCR10, S100A14, MT-ATP8, DCTPP1, EHBP1, DNAJB6, IL20RB, EID1, TM4SF1, EIF3K, PRDX1, PSMB1, UBE2L3, RPS21, VMP1, RPL18, ATP5F1D, PABPN1, AGR2, CD151, RPL27A, LPP, SEMA4A, ADISSP, TMEM59, HINT2, H2AZ1, TMEM154, ACAP2, ARPC1B, FGFBP1, RBM17, PERP, EPCAM, ATF3, SDC4, AP2S1, RPL13, ZFP36, YWHAE, S100A13, EFNA1, ACTB, HSPD1, COPZ1, LY6K, CUX1, GPX1, DDOST, KRT6A, H1-10, CAPN1, RANBP1, ATP6V0E1, EEF1G, YWHAB, PPP1R13B, LTBP1, NOP10, DNPH1, TUBA4A, TNFSF10, ASS1, ZCCHC7, CNIH4, RAB40B, GPI, ANXA1, HILPDA, TXNRD1, SERPINE2, EXOC6B, SRSF3, RHOD, NAA20, COX17, LTF, TPM4, AGTRAP, MYH14, TMEM258, SACK1A, STOML2, RPL21, CNBP, IFI16, ECM1, SLC12A2, ATP5ME, KRTCAP2, NPLOC4, TIMMDC1, RPS4Y1, PALLD, RPS3, NFIB, EIF3E, LRRC26, TMEM141, NPM1, P4HB, MT-CO1, ATP5MC2, SLC25A37, GMDS, TMED4, COPS6, THSD4, CSTA, DIP2B, SDHAF3, RPL24, SSNA1, ADM, ARPC5L, RPL37A, RAB5C, DUSP23, PSMA7, C19orf53, ITGB4, SNAPIN, CTSD, TRA2B, ESRRG, SERPINH1, RPS29, BTG1, MT-ND4L, CADPS2, CAPZA2, PHLDA1, EIF5A, KRT14, HOOK2, FBLIM1, PTTG1, IGFBP6, IFITM1, RPS4X, PLCB4, MRPL33, IGFBP2, SMC4, RPL41, NFIA, MALSU1, FIS1, UBE2K, SON, SRM, SBF2, ABLIM1, CALU, MRTFB, CSRP2, ATP5PO, CHKA, RPL35, WWC1, CYSTM1, TXNL4A, EI24, PPM1L, RPL29, LAMTOR4, RPL36A, GTF3A, KCNK1, GPNMB, PDPN, CIAO2B, COXFA4L2, DOCK1, MT-ND1, PRXL2A, CLDN4, MLF2, MORF4L1, FTH1, SH3BGRL3, RPS7, SF3B5, IFI27, EGFR, TOMM7, RBM47, PAFAH1B3, RPLP0, MIF, PROM1, MAPK6, MEIS2, COMMD6, RPL15, LSM5, H3-3A, MRPL12, FERMT1, EIF5, POLR2L, PLAAT3, PSAP, GRIP1, CHIC2, RPL6, AQP3, POLR2I, LSM2, ATP5PD, RAB10, EMP3, SUB1, EEF2, SLC7A1, IFT22, RUNX1, RPLP1, ATP5F1B, PDIA4, MAGEF1, CLDN3, COX20, INTS6, NDUFB5, PSMD8, KRT5, SNRPD2, PSME1, HMGA1, TPM2, CAST, MAP4K4, MRPS34, DTNB, RPS5, DNAJA1, ID1, FARP1, GSTO1, STRAP, RHOC, DAD1, COPE, GUK1, B4GALT1, SDC1, MT-ATP6, TOP2A, MYC, ROMO1, SMIM14, NFE2L2, STAT1, NR4A1, CTSB, NDUFC2, LSM8, HNRNPM, S100A16, FAU, ATL2, AURKAIP1, SRPRB, CENPX, RAB6B, PYURF, PLD3, BAIAP2, ITGAE, EMC4, ATP5IF1, CIAO2A, ATOX1, ATP6V1F, PSD3, ENO1, EMD, DRAP1, FBXL17, ERC1, NDUFS5, CALML3, IMMP2L, RPS6, EZR, ABHD5, ATP5MC1, TMC5, POLR2F, KRT17, NUDT16, PGRMC1, RPS13, PDLIM5, VCP, NRG1, HNRNPC, TRIM2, PSMC4, DST, SET, GPX4, ANXA5, IMPDH1, ELAPOR1, IGF2BP2, GRSF1, SUMO1, PFDN5, PSMD3, BEX3, COBL, CLDN10, ARF1, GPX2, HNRNPH1, TPM1, VPS13B, SELENOM, IGF1R, HES1, MPC2, SELENOW, PDCD6, TANC2, SOX2, RAP2B, CXCL2, MAST4, RPN1, NDRG2, RPS16, SNRPB, RASAL2, BRD2, MSN, MARCHF3, WSB1, STK39, GJB6, ATRAID, RSL24D1, ERC2, EIF2S2, GNB2, SIVA1, DDX5, HLA-A, BARX2, MRPS24, CFL1, RPS17, MCL1, TIMP1, CCT4, ATP5MJ, MMP1, TCEAL9, MRPL14, AP2M1, INSIG1, BMP7, PARK7, EGR1, LY6D, TPM3, NDUFB11, EIF6, SNRPF, VAV2, OST4, TUBA1C, PCDH7, PDCD10, ANP32B, FOXP1, CALM2, ANKRD36C, ID2, PATJ, PKP3, PPDPF, CENPF, MYO1D, AKAP13, COX14, AP1S1, SAMD12, CHRM3, ALCAM, SUMO3, MAGEA4, SNRPE, KMT2E, HLA-DRA, LMCD1, PRDX4, RERE, SLC2A3, NEDD8, PPA1, POLR1D, CHLSN, EIF3B, SSBP1, NRP2, PHPT1, CANX, RPS12, MRPL36, RPL5, PAICS, MRPL47, ARL6IP4, COXFA4, UQCR11, GJB2, PFDN2, PSMB3, HLA-C, OLA1, SLC25A5, LMAN2, PSMA6, PTPRK, PPP1CC, NOP53, PEPD, CLSTN1, KRT23, TBCA, PTBP3, METTL26, TSPO, RPL9, ANK3, SEC62, SRP9, CYCS, FXYD5, FOSB, ITGA3, RPL22, PARD3B, PRELID3B, RPL37, MAGI1, RPS18, KYNU, ARID1B, CTTN, CDK4, XBP1, RSRC1, SUMO2, ELOC, UQCRFS1, BTF3, UBE2D2, CCSER1, GADD45GIP1, LIMA1, MAP3K13, RPL7, CYB5A, PSME2, EDF1, TFF3, DSTN, NAA50, HSP90AB1, PPM1H, ERRFI1, RTN4, COX5A, TENM2, RAD21, AREG, CAMSAP2, BCAS3, MRPS12, PTPRZ1, RHOA, TUBB6, NCOA7, NF1, CMTM8, HPRT1, ACTL6A, SEMA3C, NFIX, PHB1, LY6E, PFN1, PGCKA1, RER1, MICOS10, RPS15A, TUBB, ETV6, GMPS, CTAG2, UBE2N, ITGB1BP1, H2AZ2, CENPW, TXN, HSPA5, S100A8, HMGB3, RALA, NDUFB1, RHEB, UBA5, CCT5, LMAN1, TOMM20, PTMA, PLEC, LITAF, H1-0, CCT3, LARP6, PIGR, TRIR, TIMCC, APRT, KRT19, MGST1, IRF6, RPL8, TMSB10, NAALADL2, BAG1, TCF7L2, EXT1, DSG2, PHLDB2, PSMA3, KIF13A, LAMP1, RAB5IF, RIN2, PTRHD1, PHF3, NTN1, HNRNPU, RNF181, ADRM1, MT1E, EIF4H, SFN, PHF20, TXNL1, HEBP2, PSMB11, RPS28, NDRG1, RHAG, SLC39A11, GAPDH, NRN1, TCF12, SHANK2, CDKN1A, NDUFA1, LYPD3, ERH, FOXO3, CAVIN1, MDH1, ATP1B3, NIBAN1, TKT, MLPH, AHCY, CDH13, PABPC1, BPTF, SOX15, MRPL41, GID8, PSMB2, EHF, CIB1, PSMB9, IL1R2, DKK3, BIRC5, MYO5B, FAT2, PCSK1N, LAPTM4A, CRIP1, IFI27L2, DDR1, RPSA, BBLN, DNAJB11, TMEM165, IFI6, GLRX3, HINT1, ELOB, TUFM, RBM8A, PYGL, SEM1, GOLGA4, PGAM1, GLIS3, PHLDA2, KRT18, NAA10, ATP5MF, MYL12A, CCNI, PPM1G, PKP1, NMB, PPP1R14C, NDUFB7, ACP1, PPP3CA, RBPMS, TMED10, ZFP36L1, RAP1GAP2, RPS9, RAB13, NDUFV2, EIF4A1, TMED9, EYA2, FTL, RPS8, NDUFAF8, MTHFD2, PDAP1, RPL27, RPS14, DYNLT3, S100A10, GLO1, HMGB2, RNF7, TFRC, IMP3, CMC2, VSNL1, RPS27L, CXADR, ITPA, MED13L, CLEC2L, CKS1B, FHL2, HMGB1, HNRNPF, SLC5A1, EXOSC5, UBE2S, MT-CO3, YWHAG, ANAPC11, LGALS7, PACS1, TMEM106C, IGFBP7, MCUR1, PTGFRN, SAA1, RNASEK, CLTB, WASF2, RBX1, SLC25A3, ZDHHC12, DGUOK, GJA1, POLR2K, CAPN2, PIGT, SRSF7, RCN2, KDELR1, TIMM17B, PRDX5, TRPV4, RPS19BP1, COX7A2L, MRPL17, SLC34A2, SH3PXD2A, HNRNPA2B1, PKM, MYL12B, P3H2, COX8A, TCEA1, APLP2, PMS2, ENAH, CDC42EP4, RACK1, KTN1, RPL23A, GTF2A2

Column: 41419_2025_7689_MOESM3_ESM.xlsx-S2_Malignant_markers-gene
Genes (1607): NFIX, S100A9, ARPC3, PDAP1, PAWR, HOMER3, RPS4X, RPL27A, ERCC1, CAPZA2, CLIC1, TXNDC17, ADM, FLNA, CLIC4, GSTO1, STAT1, ADARB2, FXYD3, VMP1, HLA-E, SDHAF3, NUCLEOLIN, HSPA5, FKBP1A, SACK1A, PALLD, NAA38, SEC61B, NF1, PHPT1, RPS8, HNRNPF, CMC2, PSMB2, COX7C, EIF4A1, KRT7, FBXL17, GTF3A, NFIB, VAV2, PPP1R9A, SELENOW, ZG16B, LSM7, SMS, CEBPB, DNAJC19, DYNLT3, SIPA1L3, NBEAL1, RHOD, MYO5B, NUPR1, PRELID1, ANK3, P3H2, CD9, FXYD5, SSR4, MRPL12, ARPC2, DYNLRB1, BIK, MAP4K4, NFIC, NDUFB1, TRPV4, YWHAG, RALA, TSC22D1, TIMP1, LMAN1, SYNE2, UBE2D3, PPM1H, PCBP1, NPC2, SDK1, ALDOA, NIT2, RACK1, RPL23, PDIA3, SERP1, CDH13, ATP1B3, CEBPD, GOLGA4, LYPD3, DNAJB6, INTS6, COX7B, CDH1, PSMA7, PROM1, N4BP2L2, PLD1, GPC1, LGALS3BP, PHLDA1, PGK1, MT2A, ATP6V0B, H1-10, TRMT112, FHIT, ZDHHC3, RPSA, DDX5, XRN2, ISG15, CYCS, MPC2, STAT3, ITGA2, SLC39A11, KDELR1, POMP, PHF3, GPI, FST, CISD3, PSMD7, DKK3, NRP1, ZFAT, HNRNPUL1, TMEM141, MYL12A, TACC2, FIS1, LYZ, SLC7A1, FBL, RPS21, TMA7, UBA5, YBX3, MTDH, PPP1R13B, SEC61A1, VSNL1, CSTB, BTG1, MT-ND5, PSMD3, ANXA1, RPL30, UBE2S, RPS14, SDC4, CLMB, TRPS1, MRPL52, MIEN1, WFDC2, GLIS3, JUN, PACS1, ALCAM, PRRC2C, TXN, ZNHIT1, MLPH, PSME2, MARCKSL1, NDUFB3, PKP3, CIAO2B, SRPRB, PHLDB2, SLC3A2, SERINC2, AGAP1, C6orf132, RND3, RBM8A, TCEA1, SLC26A2, PIGT, SLC6A8, ATG3, SESTD1, UBE2A, MAL2, NPM1, COPS9, NECTIN1, TNS4, TECR, PSMD2, NEDD4L, DNAJC2, COX6C, DDIT4, TNFRSF12A, RPL35, ST6GAL1, CD47, MKRN1, DAZAP2, PTRHD1, PTP4A1, COX4I1, BZW1, ZNF706, TMEM14A, KRT15, HNRNPA2B1, LSM5, SWI5, DSP, CTSD, CIAO2A, MIF, PAICS, MTCH1, TUBB4B, NHP2, RER1, LMAN2, STMP1, RPL8, CHLSN, CENPW, TMEM14B, ARL4D, THSD4, IGF1R, AGTRAP, ATF3, COX7A2L, HNRNPH1, EIF2S2, SUB1, GPCPD1, HMGA1, ELAPOR1, CHKA, CSTA, FBLIM1, CADPS2, ATP5MC1, ADISSP, RTRAF, COPZ1, ADIRF, ATP5MG, DOCK1, SHROOM3, DST, PIGR, AZGP1, PSME1, FAT2, PSMA4, RAB5IF, SOX15, STK24, PTBP3, CD44, FAM3D, SAT1, IL1R2, SNRPF, SH3PXD2A, DEFB1, NOP53, STON2, SAA1, THBS1, RPL22L1, RPL18A, RAB2A, TJP1, ITGB1BP1, CLSTN1, PTHLH, SUMO1, CTBP2, COX20, RPL32, GJB2, PEPD, NUDT1, DUSP23, CIRBP, PTGES3, COA3, RPS12, NDUFA2, FGF13, MYO1E, TC2N, EYA2, CTNNB1, SYNGR2, NELFCD, RAB13, NDUFA12, CLU, CAVIN1, TMTC2, FARP1, MOB1A, PKP1, RPS3A, MT-CO3, TBCA, NT5C2, ACAP2, NAA10, FAM174C, ERC1, HDGF, KDELR2, PDLIM1, NUCKS1, BNIP3, TPT1, INSR, CYSTM1, RBCK1, FHIP1A, KCNK1, JUP, RHOC, SND1, RAB10, AHNAK2, DAD1, RPL24, AKAP9, NAXE, MARK3, EIF4G1, LDLRAD4, BTF3, APLP2, EGFR, CXCL14, GPRC5A, SPATS2L, GSTP1, PRKDC, PLEKHA5, MBNL1, HSPA1A, SSR2, NFKBIA, INHBA, POLR2L, MYH14, KRT6B, BUD31, C12orf75, NDRG2, KIAA1671, ATP2B4, PARK7, IGFBP2, TRMT10C, SBF2, PSD3, KRT14, PSMB3, UBE2B, GNAQ, IRF6, SMAD3, SAP18, FOXO3, PPP1CA, CMTM8, EIF5A, PSAP, TCEAL4, TTC3, ARF5, BAG1, SHANK2, SEMA4A, CPD, GRN, SERF2, ATP6V1G1, SEC11C, RPL13, F3, POLR2F, CUTA, RPL9, LTF, HIPK2, CLCA2, OSBPL10, JAG1, PFN1, POLR2H, NACA, CCDC124, RAD23A, SCAND1, UBL5, NDUFB9, POLR2I, RPL35A, PLS3, FABP5, PRDX2, RPLP1, H4C3, NFIA, S100A14, RPS5, PBX1, MRPL11, SNRPE, ITGA6, CLDN3, FAM162A, LIMA1, ZCRB1, ATP5MF, DYNLT1, TSPO, MRPL36, TK1, CRISP3, NDUFA11, H2AZ1, TUBB, NCBP2, SELENOM, DYNLL1, TMED10, SCD, PKM, PARD3, KLK11, EMP3, PDIA4, MYDGF, MED10, LAMTOR4, RPL37A, WWC1, PYGL, NME4, RPS19, PSMA3, COXFA4L2, NDUFA1, NCKAP1, MRPL3, CAV1, RALGAPA2, BCAS4, TRIM29, MRPL4, TIMM50, DDT, USP54, FAF1, EGR1, PTPRK, BLCAP, ATP5F1E, CNBP, MICOS10, RPL37, IQGAP1, CENPF, STMN1, SPIDR, TNFSF10, MEIS2, TUBA1B, HPRT1, ELOB, OSTF1, KMT2C, CHCHD6, TOMM22, GNB1, CALB1, IFI16, TMEM154, FSCN1, COMT, TOP2A, SUMO3, SYNJ2, ABLIM1, MT1E, RTN4, FDCSP, CHMP2A, CFB, SLC39A4, EIF3G, MTUS1, HNRNPDL, LGALS7B, EXOSC5, PSMD11, CAV2, FXR1, IFITM1, HSP90AA1, ITGB1, WDR83OS, RPLP2, IMMP2L, DAAM1, AKAP13, UQCR10, FOXN3, CACYBP, MAP3K13, MLF2, LGALS7, NCOA7, EIF3A, MZT2A, PFN2, ADI1, COL7A1, EI24, ITPR2, COL4A5, PABPC1, TMED3, CD46, B2M, RABGAP1L, CALR, TRA2B, FOSL1, CCNI, SET, CXADR, AOPEP, RPL26, EIF3I, ZFAND3, PCBD1, RBPMS, H1-0, TFCP2L1, PDIA6, VDAC2, PIGX, TUFM, MT-CYB, TMC5, ESYT2, SEC11A, PLPP2, CD55, CALML3, TXNL1, RAB11FIP1, MAP7, AQP3, KRTCAP3, MRPL57, MDH2, RPS4Y1, PTPRZ1, DCTN3, SSBP1, KTN1, MRPS33, CBR1, ZDHHC12, FTH1, DPYD, RPL10A, CD63, ANXA5, MET, AKR1C1, SEC62, ARPC5, DDX21, SAT2, NDUFB4, CRIP1, TENM2, PUM1, MRPL41, WASF2, ALG3, PRDX6, RHOV, ZCCHC7, PLAAT3, RAN, HNRNPU, CTSB, PDCD5, VMA21, RHOA, PATJ, TRIR, NDUFB2, PRDX1, MRPS26, B4GALNT3, NDUFA6, EEF1G, HSP90AB1, EIF3E, HEBP2, UBE2H, RNF213, ITGB8, CALU, ARLN, CMSS1, MTPN, WDFY2, NCBP2AS2, SNAPIN, SYPL1, TUBA1C, HSBP1, PHF5A, BIRC5, RPL39, GLRX3, BSG, AUP1, RBIS, NAP1L1, PGCKA1, YWHAB, YAP1, MED13L, PRKAG2, SRP9, SERPINE2, TFG, TFRC, KRT10, ANP32A, RPL18, MYC, MAGI1, NFAT5, EMC6, PPA1, CSDE1, LCN2, DSC3, RTL8A, UBXN4, SLC25A5, TMED2, SMDT1, SRI, TUBB6, SMYD3, RPS17, TOMM6, XRCC6, CCT2, UBE3A, RNF130, PSMB7, TALDO1, RAC1, DDR1, TIMM13, FBXO17, MORF4L1, FGD6, MCUR1, ANXA4, DNPH1, LSM8, NDUFB7, JPT1, ATP5MJ, WWOX, C1QBP, RPS2, MORF4L2, UBE3C, UBE2L3, PLTP, COBL, PFDN4, CYB5A, SNRPD2, ARID5B, ENY2, MMP24OS, RPN2, NOP56, FOSB, RAD21, ETV6, RPL13A, ATP5PF, LITAF, COX17, NDUFB10, MGST3, XPR1, UQCRH, DSG3, ENAH, CHCHD10, LGALS1, EIF3K, PGRMC1, LPP, IFT22, SAMD12, LRBA, CTAG2, ATP5MC3, RAP2B, GGCT, SQSTM1, NUDCD2, MAML2, BRD2, SLC25A37, ERRFI1, NDUFAF8, TRAPPC1, LAD1, DCXR, TRIO, PITPNC1, TACSTD2, HLA-A, CCT7, PARD3B, RPS27A, WNK2, RBM47, RPL21, KLF5, RTL8C, TP63, UQCC2, RPL5, DSTN, TBCB, SEMA4B, TFF3, C15orf61, STK17A, GLO1, HLA-C, SRP14, OAZ1, HNRNPC, CD151, HOOK2, PHLDA2, MAST4, EIF1AX, LMCD1, SSNA1, RPS11, BAZ2B, GADD45GIP1, TUBA4A, ERH, CTNNAL1, SPINT2, EIF3F, RBBP8, RPS25, ATP5MK, RPS28, NDUFA8, KRTCAP2, ARRDC3, OST4, ATP5F1C, NDUFB11, BAIAP2L1, RWDD1, NRN1, PPM1L, RABAC1, UBA6, DIP2B, FBXO27, CST3, BPTF, OCIAD2, FLOT1, ATP5PD, NTN1, POLE4, HIF1A, SLC25A6, AGR2, IGFBP7, MT-ND2, ABHD5, NDUFS8, ID2, SEC61G, MYO1B, COX7A2, ATRAID, RPS3, OLA1, S100A10, EEF1B2, TIMCC, CMIP, MT-CO2, POLD2, EIF2A, CATSPERB, ATP5PO, ATP5MC2, KRT5, CD14, ZFP36, SNRPD3, PLAU, CTNND1, LYN, PRDX5, MMP1, PDLIM5, KCNMA1, NENF, SLC2A3, CENPX, CDH3, AHNAK, RBM17, ISCA1, POLR2J, SPINT1, EBNA1BP2, FRMD4B, TXNL4A, CTNNA1, SLC38A2, AP2S1, UQCRFS1, GMDS, PRDX4, EIF1, SYNCRIP, GJB6, ID1, CLDN7, CXCL2, MAPK6, REEP3, ARHGAP26, EMP2, NDUFS5, TRIP6, PMS2, SETD5, MRPL51, ATP6V0E1, OCIAD1, NFE2L2, MRPL47, CXCL17, DCTPP1, RSRC1, SOX2, HINT2, ECM1, IER2, RAB25, COXFA4, RPL31, RARRES1, PGAM1, RPN1, TAP1, PPP1R14B, MID1, VDAC1, PITX1, ODC1, CFAP251, FTL, S100A13, SEM1, RPS26, SRP72, TBL1XR1, MZT2B, EEF1D, NFE2L1, RPL17, POP7, CLTB, MAGEA4, ATP2A2, ATP5PB, TMEM123, ZFP36L1, DNAJB1, BOLA3, B4GALT1, SMIM22, CYC1, MIDN, KRT23, ITGAE, YDJC, GABARAP, SMIM26, TPD52L1, ADK, GCNT2, BCAP31, ANXA2, LY6D, SERPINA3, MUC5B, SLIT3, MPLKIP, HINT1, EZR, TPM4, AURKAIP1, SEPTIN9, TSPAN3, ACTN4, PTGFRN, PHF20, CARHSP1, CAMSAP2, SLC7A5, PSMB9, XBP1, IAH1, PTMA, HNRNPA1, CEACAM6, EMD, EIF3L, MRPL33, HMGN2, EIF6, RPA3, PLD3, EHF, RPL36AL, MACC1, UQCR11, BRI3, POLR1D, GNB2, RORA, NOL7, RPS7, TSPAN13, NCKAP5, LAMP1, EHBP1, ELOC, CDK4, HSPA8, HSPE1, COX6B1, EVA1C, SPCS1, RBM3, MDFI, GPX4, RAB6B, BACE2, TAPBP, GPHN, MRPL13, MICOS13, SNRPD1, RNASEK, COL17A1, SOD1, LSR, FLRT2, FGFBP1, EIF5, ST13, PPP3CA, BCAM, RAP1GAP2, AKR1C2, FNDC3B, TMEM258, IMPA2, TOMM7, EID1, SMIM14, U2SURP, RPS29, KRT17, ATOX1, SRPK2, RNF181, S100A16, TMEM165, MARCHF3, APRT, SOX4, RIN2, DNAJA1, PDCD6, ANKRD36C, ADSS2, DRAP1, MYL12B, TOMM20, CLDN10, IGFBP6, RPL23A, SBDS, CDC42, EXOC4, PDE4D, CUX1, CALM2, SF3B6, H3-3B, CANX, STK39, AKR1C3, NDUFB6, MT-ND3, SMC4, DDOST, IMPDH1, LGALS3, EMP1, ANP32B, SORBS2, TPI1, SON, GLUD1, PHLPP1, AP1S1, AREG, GNG5, P4HB, COX8A, RPAIN, BCAS3, RPL14, EFNA5, RPL10, GUK1, RPL34, HLA-B, RPL7, CCSER1, RNF167, HIGD2A, TMSB10, PSMB1, SLC5A1, ATP5ME, TP53AIP1, SF3B5, BUD23, EIF4G2, RCN2, KRT16, RPS13, PDPN, MYO1D, UQCRB, PTS, ALKBH7, ADRM1, LY6E, NPLOC4, ROMO1, SELENOS, MAP7D1, DLG1, POLR2K, CAB39, ADIPOR1, IMP3, MTHFD2L, MRPS12, SUMO2, TPM1, NRG1, CIB1, AQP5, LUC7L2, HSPD1, SNU13, MT-CO1, SLC25A39, NEDD8, EFNA1, EPCAM, SERPINB5, OSTC, H3-3A, BAIAP2, NDUFC2, CHST9, NDUFAF3, MAPK13, SMIM29, ARIH1, NDUFC1, BST2, FOXP1, MCC, TPM3, SOD2, LSM2, TRIM2, MAML3, SRM, MRTFB, TCEAL9, CHD9, UXT, TNRC6B, PFDN2, LTBP1, PPP1R10, CCND1, TIMMDC1, NAA20, PTK2, MT-ND4, RPL27, H2AJ, DEK, CCT5, PA2G4, IFITM3, FOS, SCGB3A1, KIAA1217, FERMT1, PHB2, BPIFB2, CSNK1A1, GNAS, SH3RF1, APP, PPP1CB, IER3, PPIB, MT-ATP8, ERGIC3, FRMD6, ATP5F1B, SLC34A2, S100A8, RPS23, RAB5C, FAU, ETS2, JMJD1C, GABRP, BANF1, LIMCH1, UBE2E3, MRPL17, SAA2, C19orf53, PSMB5, CD99, MT-ND4L, PPP1R14C, PSMD8, YWHAQ, COX5A, ANAPC11, HNRNPA3, TANC2, SDCCAG8, LRRC26, PLAAT4, NTRK2, NSMCE2, PKP4, CCT4, BEX3, PPM1G, ACTL6A, COX14, GRIP1, TIMP3, GOLIM4, RPL3, CHPT1, HOMER2, TMEM14C, TXNRD1, PDCD10, PERP, HSPB1, SNRPB, CA12, TMED4, RPL36, RPS9, SLIRP, YBX1, ACTN1, KAZN, BLVRB, MAGEF1, JUNB, CDC42EP4, BBLN, MYL6, LAMTOR2, KYNU, HMGB1, KRT6A, CDK6, SRSF2, CHRM3, CAMTA1, BMP7, TMEM256, EXOC6B, MRPS21, STK3, ILF2, PHF14, STAG1, CBX3, MRPL14, PEBP1, WSB1, LAMC2, ASH1L, HRAS, RPL38, C3, RPS20, SH3BGRL3, NOP10, CLDN4, MRPL34, FAM3C, UQCRQ, NEBL, LARP6, ANAPC13, PTMS, RPS27L, SLC16A3, LTAP1, HNRNPAB, CFL1, RPL41, EIF4A2, RPS24, TAGLN2, TMEM106C, MTHFD2, ATXN1, CAPN2, AFF4, HLA-DRB1, GRSF1, RPL7A, TFDP2, PFDN5, GAPDH, ACTG1, RALY, RPS15A, PRNP, C19orf33, GJB3, AFDN, C12orf57, ITGB4, YWHAZ, FMNL2, TMEM147, MIB2, EEF1A1, INSIG1, HMGB2, PPDPF, UPP1, RBX1, NDUFA5, DNAJB11, NDUFA13, TMEM59, SFPQ, TNFRSF21, CD24, EIF4H, NME1, GPX1, MGST1, KRT19, GPNMB, MACF1, CHMP4B, FUS, RASEF, GRHL2, ERBB4, LMNA, LDHA, NME2, SLC25A3, KPNB1, SELENOH, MIX23, EMC4, LYRM4, LRRFIP1, GPC3, NAMPT, CLTA, RPL36A, SRSF7, LY6K, HES1, TF, EIF4EBP1, UBA52, SERPINH1, SSR3, EDF1, NDUFB5, TNNT1, TGFBI, TMEM11, MDK, GPX2, RPS16, COX6A1, RBM39, RPS27, PTTG1, TBC1D5, RAB7A, SVIL, NEDD9, NGRN, DGUOK, SLPI, S100A6, SNRPC, TATDN1, PAK2, CITED4, KRT18, SDC1, ATP5F1D, GTF2A2, PYCARD, DBI, MRPL40, ELP5, RPL28, SEMA3C, RPS6, SMURF1, LAPTM4A, UBA2, MDH1, ATP6V1F, RPL15, TNC, UBC, ENO1, MT-ND6, ATP1A1, CAPN1, KIF13A, DDX18, COMMD6, GSK3B, MKI67, TMEM54, RSL24D1, RPL6, PSMC4, ARHGDIA, NDUFS6, COPE, TM4SF1, MT-ATP6, ARID1B, PCSK1N, PLEK2, RANBP1, ZBTB20, METTL5, NAALADL2, KMT2E, SERPINE1, PAFAH1B3, GNGT1, NDUFV2, PPP1CC, NIBAN1, HNRNPK, RASAL2, RAB40B, MCL1, ARL6IP4, DUSP1, EIF3B, SRSF3, COPS6, KLF4, RNF7, TSHZ2, S100A11, COG5, S100A2, ATL2, MEA1, ITM2B, ITGAV, RPS19BP1, AHCY, UBB, BPIFB1, ATP1B1, RERE, FYTTD1, COX5B, ITGA3, NDRG1, STRAP, FHL2, SIVA1, TMED9, NHSL1, LAMB3, AP2M1, PABPN1, NQO1, HNRNPD, ACTB, SOX9, ARPC1A, RPL19, MALSU1, NAA50, SIK3, H2AZ2, CHCHD2, PSMA6, MRPL20, AKR1B1, ARPC1B, PSMB6, RPLP0, GID8, TMSB4X, TYMP, PER2, JTB, TPM2, BRK1, RUNX1, ELF3, NDUFAB1, SLC2A1, MSN, CTTN, UBE2N, PCBP2, ACP1, HSPH1, LAGE3, AGPAT2, MSI2, LDHB, PHB1, CKS1B, MYO10, PTPRF, PSMA2, USP34, SLC16A1, SFN, PCDH7, CAST, ASS1, CCL28, ZSWIM6, ARF1, CALM1, BARX2, TRA2A, SELENOT, NMB, HMGB3, PMEPA1, ATP5IF1, ITPA, SRSF11, NR4A1, STOML2, HLA-DRA, CHMP5, PRXL2A, MRPS34, CCT3, ESRRG, PCNP, SLC12A2, METTL26, HSP90B1, RPS10, SERBP1, ARHGEF3, HDLBP, PLP2, SLC25A36, ETHE1, CP, EXT1, ARPC5L, GJA1, IGF2BP2, CKAP4, TKT, GMPS, TIMM17B, DSG2, LAMA3, LSM4, PLCB4, MED30, PRELID3B, NRIP1, DUT, RPS18, IGFBP3, MYH9, RHEB, SH3PXD2B, MMP7, SNRPG, FLNB, RPL29, RPS15, CLEC2L, HILPDA, RPL12, NRP2, PYURF, RPL22, EFNB1, CCT6A, DTNB, CSRP2, CD74, HNRNPM, ABRACL, RHOB, TCF12, TCF7L2, YWHAE, MRPS24, VAMP8, CD59, VPS13B, RPL11, VCP, KRT8, UBE2D2, CNIH4, NUDT16, CDKN1A, IFI27L2, EEF2, IFI27, IL20RB, KLF6, TMBIM6, MT-ND1, TOMM5, CHIC2, IFI6, PLEC, U2AF1, PPIA

Column: 41419_2025_7689_MOESM3_ESM.xlsx-S3_stem-related_gene-TP63
Genes (13): FOSL1, MCM5, AURKB, BANF1, BUB1B, NCAPD2, MET, CHAF1A, CKS1B, YAP1, KIF22, CD44, CCND2

Column: 41419_2025_7689_MOESM3_ESM.xlsx-S4_invasive_gene-Cyr61
Genes (11): VIM, CD44, F3, NR2F2, FLNA, CST6, FOSL1, PXDN, FN1, LAMA3, CA9
